Source: Rummagene, which extracts columns of genes from supplementary tables. Genes are given as human symbols even where the study used another organism, and not in the table's order.

Genes (444): A2M, AAK1, ABCB1, ABCC3, ACTA2, ACTG2, ADAMTS1, ADAMTS5, ADGRD2, ADM, ADRB2, AEBP1, AFAP1L2, AJUBA, ALDH3A2, AMIGO2, AMOTL1, ANGPTL2, ANKH, ANP32E, AOPEP, AQP1, ARC, ARHGAP25, ARHGEF40, ARHGEF5, ARL13B, ARL4A, ARL4D, ARSJ, ASAP1, ATP2B1, AXL, BASP1, BCAR3, BEX1, BHLHE41, BOC, BRINP1, BST2, C12orf75, C1QTNF4, C1R, C1S, C1orf21, C8orf88, CACNB4, CALML3, CAMK2B, CAMK2N1, CAPN11, CAV1, CAVIN2, CAVIN3, CC2D1A, CCDC74A, CCND2, CD200, CD40, CDC42EP3, CDH13, CDH3, CDK2, CDO1, CDR2, CEMIP2, CERS6, CES1, CFI, CHST3, CLCF1, CLDN11, CLMP, CLP1, CMYA5, CNN1, CNTNAP3B, COL14A1, COL17A1, COL18A1, COL4A1, COL4A2, COL6A1, COL6A2, COL9A2, COL9A3, COPZ2, COX7A1, CPE, CPNE8, CPQ, CPXM1, CRIM1, CRISPLD1, CRYM, CSRP2, CSTA, CTNNAL1, CXCL14, CXXC5, CYP26A1, DENND2B, DKK3, DLC1, DLK2, DLL1, DNALI1, DOK5, DSG3, DUSP2, DUSP5, DUSP6, DUSP7, DYRK3, DZIP1L, ECRG4, EDN3, EDNRA, EFEMP1, EFNB1, EGFLAM, EGR2, EMILIN1, EMP3, ENC1, EOGT, EPAS1, EPOP, ERG, ETS1, ETV5, FAM184A, FBLN1, FBXO2, FGF1, FGF2, FGFR2, FHL1, FHOD3, FJX1, FMOD, FNDC4, FOXO1, FRMD6, FRZB, FST, FXYD6, FYN, GALNT10, GAN, GAS1, GAS6, GASK1B, GCLM, GDF15, GEM, GJA1, GLI3, GLIS2, GLS, GLT8D2, GM2A, GNAI1, GPC1, GPC3, GPNMB, GPR87, GRAMD2A, GRP, GYPC, H2AX, HAS3, HBEGF, HEG1, HEXIM1, HOMER1, HSPA2, HSPB1, HSPH1, HTRA1, HYCC1, ICAM1, ID3, IFFO2, IFI16, IFITM2, IGFBP2, IGFBP4, IGFBP5, IGFBP6, IKBIP, IL17B, INTU, IRF2BPL, IRX1, IRX2, IRX4, ITGA10, ITGA3, ITGBL1, ITIH5, ITM2A, ITPRIP, JAG1, JAM2, JAM3, KALRN, KCNMA1, KCNMB1, KIF13A, KLHL13, KLHL2, KLHL42, KRT14, LAMA3, LAYN, LBH, LCA5, LEF1, LGR6, LHFPL6, LIFR, LIMK2, LIMS2, LMOD1, LOXL2, LPCAT2, LRP1, LRRC8C, LTBP2, LUZP1, MAMDC2, MAOB, MAP3K20, MATN2, MED27, MFSD2A, MIA, MIMS1, MINDY2, MME, MMP2, MSRB3, MT1A, MT1F, MT1M, MXRA8, MYH11, MYL9, MYLIP, MYLK, MYO1B, NDN, NEFM, NES, NETO2, NEXN, NFASC, NGF, NGFR, NLRP1, NNMT, NOTCH4, NR3C1, NRG1, NRG2, NRP2, NSG1, NT5DC3, NTF3, NTF4, NUDT11, NUDT4, OSR1, OXTR, P3H2, PAMR1, PCOLCE, PDGFA, PDGFD, PDLIM7, PDPN, PELO, PFKFB3, PGF, PHF23, PHLDA3, PICALM, PKD2, PLAT, PLAU, PLCD3, PLEKHA4, PLEKHO1, PLPP1, PLPP3, PLS3, PLXDC2, PMP22, POLR1G, POSTN, PPP1R12B, PPP1R14A, PRKG1, PROCR, PROS1, PRSS23, PSAT1, PTN, PTPRE, PTTG1, RAI2, RARRES2, RASIP1, RASSF10, RASSF6, RASSF8, RBMS3, RBP1, RCL1, RGS12, RGS16, RGS3, RIPK4, RNASE7, RNF152, RNF227, RPAP3, RRS1, S100A2, S100B, SAMD5, SBSPON, SCG5, SCNN1A, SCRG1, SDC2, SEMA3C, SEMA5A, SERPINB5, SERPINF1, SERPING1, SERPINH1, SERPINI1, SETBP1, SGCE, SH3PXD2A, SH3RF1, SHC1, SHC4, SLC16A1, SLC22A17, SLC27A3, SLC27A6, SLC2A1, SLC35F3, SLC41A1, SMIM3, SNAI2, SNCA, SNCG, SNTB2, SNX11, SORBS1, SPARC, SPON1, SPP1, SPRED1, SPRY1, SPRY2, SRGAP1, SRGN, SRPX, SSPN, STAC2, STC2, STIM2, STK26, STMN3, SUGCT, SULF1, SYNE1, SYNM, SYNPO2, SYT8, TACC1, TAGLN, TCEAL1, TCEAL2, TCEAL5, TCEAL7, TESC, TFAP2B, TFPI2, TGFB1I1, THSD4, THY1, TIMP2, TIMP3, TMEM163, TMEM178A, TMEM237, TMEM40, TMTC1, TNC, TNFRSF10D, TNNI2, TNNT1, TNS1, TNS4, TP53AIP1, TP63, TPBG, TPM2, TPST1, TREM2, TRIM29, TRNP1, TSHZ2, TSPAN5, TUBB2B, TUSC1, UBASH3B, UBTD2, UGDH, USP1, USP11, USP31, UTP3, VIT, VSNL1, VWA1, WIF1, WLS, WTIP, XPR1, ZBTB16, ZMAT3, ZNF331, ZNF385A, ZNF385D, ZNF503, ZNF57, ZNF608
Column: 44319_2026_951_MOESM3_ESM.xlsx-hMG_basal_vs_luminal-gene

Genes (292): A2M, ACAA2, ACKR1, ACTG2, ADAMTS1, ADCY4, ADGRF5, ADM5, AEBP1, AKR1C1, AKR1C2, AOC3, ARHGEF15, ARHGEF17, ARID5A, AXL, B3GNT2, BCAM, BGN, BTNL9, C1R, CALCRL, CAPN13, CASKIN2, CASP1, CAV1, CAVIN2, CAVIN3, CCDC68, CCDC8, CCN1, CCN2, CD200, CD93, CDKN1A, CFH, CFI, CHI3L1, CLDN1, CLDN11, CLDN5, CLEC14A, CLEC2B, CNN1, COL15A1, COL17A1, COL18A1, COL4A1, COL4A2, COL6A2, COL7A1, CPE, CSF1, CSN3, CSPG4, CSRP2, CTNS, CTSV, CXCL1, CXCL12, CXCL3, CXCL8, CYBRD1, CYP4X1, DAAM2, DACT3, DAPP1, DEFB1, DKK3, DLK2, DLL1, DOC2B, DPYSL2, DPYSL3, DSC3, DUSP5, ECRG4, EDNRA, EFEMP1, EFHD1, EFNB2, EHD2, ELK3, ELOVL7, EMILIN1, EMP1, ENG, ERN2, ETS1, ETS2, FABP4, FAM162B, FBLN2, FGFR1, FHL1, FLI1, FLNA, FOXF1, FOXQ1, FSTL1, FXYD5, G0S2, GADD45A, GASK1B, GATA2, GBP2, GBP4, GEM, GIMAP1, GIMAP4, GIMAP5, GIMAP6, GIMAP7, GIMAP8, GJA1, GJA4, GLIPR1, GLIPR1L2, GLIS2, GNG11, GPNMB, GYPC, HAPLN3, HBEGF, HEG1, HEYL, HIF3A, HLA-DQA1, ID3, IER5, IFI27, IFI44L, IFITM1, IGFBP2, IGFBP4, IGFBP5, IL1R1, IL1RN, IL33, IL4R, IRAG1, ISLR, ISYNA1, ITGA1, ITGA7, ITIH5, ITPRIP, JAG1, JAG2, JAM2, JAM3, KANK2, KCNJ2, KCNMB1, KCTD12, KIRREL1, KITLG, KLF2, KLF7, KLK11, KRT13, KRT14, KRT17, KRT4, KRT5, LAMB3, LCAT, LGALS9, LIMS2, LMO2, LMOD1, LRRC32, LRRC8C, LTBP2, MAF, MBOAT2, MCAM, MET, MFNG, MISP, MMP7, MMRN2, MRGPRF, MSRB3, MT1E, MT2A, MXRA5, MYCT1, MYL9, NCS1, NDN, NES, NEURL1B, NFATC4, NOTCH1, NRARP, NRN1, NTF3, NUAK1, OLFML2A, OSR1, PCDH17, PDGFB, PDGFRB, PECAM1, PHLDA3, PIK3IP1, PLAC9, PLCD3, PLEKHO1, PLK2, PLN, PLS3, PLVAP, PLXND1, PMP22, PPP1R14A, PREX2, PTGES, PXDC1, PYGM, RAB34, RAMP2, RASIP1, RASL12, RGS16, RNASE1, ROBO4, RRAD, RUNX1T1, SAA1, SCPEP1, SELENOP, SERPINB5, SERPINF1, SERPING1, SERPINH1, SFN, SHE, SLC10A3, SLCO2A1, SMC4, SMTN, SNAI2, SOCS3, SOD3, SOX18, STIMATE-MUSTN1, STING1, SYNPO, SYNPO2, TAL1, TBX2, TCEA2, TCF15, TDRP, TGFB1I1, TGM2, THBD, THBS1, TIE1, TMEM200B, TMEM204, TMEM255B, TMEM273, TMEM88, TMTC1, TNFAIP2, TNFAIP3, TNFRSF12A, TNFRSF1B, TNFSF15, TNNI2, TP53INP2, TP63, TPM2, TRIM47, TRIP6, TSPAN7, TTC9, TUBA1A, VAMP5, VSIG2, VTCN1, VWF, WLS, WTIP, ZC3H12A, ZDHHC13, ZEB1, ZNF366, ZNF846
Column: 44319_2026_951_MOESM3_ESM.xlsx-hLG_basal_vs_acinar-gene

Genes (1705): A1BG, A2M, AASS, ABCC3, ABCD3, ABHD6, ABI3BP, ACAA2, ACADSB, ACBD5, ACLY, ACO1, ACSF2, ACSL4, ACTA2, ACTG2, ACTR6, ADAM10, ADAM9, ADAMTS1, ADAMTS4, ADAMTS9, ADCY3, ADCY5, ADGRA2, ADGRA3, ADH1C, ADIPOR2, ADNP2, ADORA2B, ADRA2A, ADRB2, AEBP1, AGGF1, AGK, AGL, AGO4, AGPAT5, AGR2, AGRN, AHDC1, AHNAK2, AKAP1, AKAP11, AKAP12, AKAP6, AKAP7, AKIP1, AKR1B1, AKT3, ALDH16A1, ALKAL2, ALPK3, AMIGO2, AMMECR1L, AMN, ANAPC1, ANGPT2, ANKRD13C, ANKRD26, ANKRD28, ANKRD29, ANPEP, ANTXR1, ANXA6, ANXA8, ANXA8L1, AOC3, AP1S2, AP1S3, AP2A1, AP4S1, AP5M1, APBB2, APC, APOBEC3G, APOC1, APOE, APOL6, APOLD1, APPBP2, AR, ARC, ARHGAP10, ARHGEF10, ARHGEF11, ARHGEF12, ARHGEF17, ARHGEF2, ARHGEF28, ARK2N, ARL13B, ARL14, ARL6IP6, ARMC8, ARMCX1, ARRB2, ARRDC2, ARSK, ASAP1, ASAP2, ASB1, ASB2, ASB6, ASCC2, ASF1A, ASXL2, ATAD2, ATG10, ATG13, ATG14, ATG2A, ATP10D, ATP1A2, ATP1B2, ATP2B1, ATP2B4, ATP6V1C2, ATP9B, ATRN, ATXN1L, AVPI1, AVPR1A, AXIN2, AXL, B4GALT4, BABAM2, BACH2, BAG2, BAG4, BAHD1, BAK1, BAP1, BARD1, BARX1, BASP1, BATF3, BCAS1, BCAS3, BCAS4, BCL2, BCL2L11, BCL7A, BCORL1, BDKRB1, BGN, BHLHE41, BICD1, BICD2, BLNK, BMAL2, BMP2, BMP2K, BMP3, BMP4, BMP5, BNC1, BOLA2B, BPHL, BRD1, BRD3, BRD8, BRMS1L, BRPF1, BST2, BTBD1, BTBD10, BTN2A1, C11orf96, C12orf75, C12orf76, C17orf67, C1QTNF1, C1QTNF2, C1R, C1orf116, C1orf21, C1orf54, C1orf74, C21orf91, C2orf76, C3orf38, C3orf52, C4orf33, C5AR1, C6orf136, C6orf141, C8orf88, C9orf72, CA13, CABIN1, CACNA1H, CACNA2D1, CACNB4, CALML3, CAMK1, CAMK1D, CAMK2D, CAMKK2, CAMSAP2, CAP2, CAPN15, CARD10, CARD19, CARMIL1, CASP9, CASQ2, CAV1, CAVIN3, CBFB, CBL, CBR4, CCDC126, CCDC171, CCDC3, CCDC68, CCDC74A, CCDC80, CCDC86, CCK, CCL2, CCM2, CCND2, CCNE1, CCNG2, CCSAP, CD109, CD200, CD58, CDADC1, CDC14A, CDC27, CDC42EP3, CDCP1, CDH3, CDH6, CDK11A, CDK17, CDK5RAP1, CDK6, CDKL3, CDKN2A, CDKN2C, CDS2, CDYL, CEBPA, CENATAC, CENPL, CEP135, CEP15, CEP170, CEP57L1, CEP70, CEP83, CEPT1, CERS5, CERS6, CERT1, CETN3, CFAP20, CFAP410, CFH, CFI, CHD8, CHGB, CHI3L1, CHML, CHRNA5, CIB2, CIBAR1, CIDEA, CIMIP2B, CIP2A, CKAP5, CKMT1B, CKMT2, CLASP2, CLCF1, CLDN14, CLDN16, CLDN23, CLEC2B, CLIC3, CLMN, CLMP, CLN6, CLP1, CMTM3, CMTR2, CNGA1, CNKSR3, CNN1, CNNM4, CNOT3, CNRIP1, CNST, CNTLN, CNTN4, CNTNAP3B, CNTRL, COL12A1, COL14A1, COL17A1, COL18A1, COL27A1, COL4A1, COL4A2, COL4A5, COL7A1, COL9A2, COPG2, COPS8, COQ6, COQ9, COTL1, COX4I2, COXFA4L2, COXFA4L3, CPA4, CPE, CPED1, CPLANE1, CPM, CPNE2, CPSF7, CRABP2, CRACDL, CRADD, CREB5, CREBZF, CRISPLD1, CRISPLD2, CRKL, CROT, CRTC2, CRYBG1, CSF2, CSGALNACT2, CSPG4, CSRNP3, CSTA, CTH, CTSA, CTSV, CTTNBP2, CTTNBP2NL, CTU2, CUL1, CYB5B, CYP1B1, CYP24A1, CYP4B1, CYP4X1, DAPL1, DBF4, DCAF1, DCAF4, DCLRE1C, DCP1A, DCTN5, DCUN1D3, DDB2, DDX10, DDX28, DDX51, DEDD, DEGS2, DENND2C, DENND4C, DENND5A, DGCR8, DGKE, DGKH, DHCR24, DHCR7, DHX16, DHX33, DHX8, DIMT1, DKK1, DLC1, DLG5, DLK2, DLST, DNAJC13, DNAJC27, DNMT1, DOCK8, DOT1L, DPF2, DPH2, DPP9, DPYSL2, DPYSL3, DRAM1, DRC8, DRC9, DROSHA, DSC3, DSE, DSG1, DTX3, DUOX1, DUOXA1, DUSP10, DUSP11, DUSP4, DUSP5, DUSP7, DXO, DYNLT2B, DYRK2, EAF1, EAF2, EBF1, ECRG4, EDNRA, EDRF1, EFEMP1, EFHD1, EFNA5, EFNB1, EFS, EGFLAM, EGLN1, EGLN3, EGR2, EGR3, EHBP1L1, EHD2, EHD4, EID2, EID3, EIF1AD, EIF2B1, ELAVL3, ELK1, ELOVL3, ELOVL7, EMC1, EML3, EMP1, EMSY, ENC1, ENDOD1, ENPEP, ENTREP1, EOLA2, EP400, EPDR1, EPGN, EPHA4, EPM2A, EPS8, EREG, ERLIN1, ERMP1, ERV3-1, ESAM, ESS2, ETFBKMT, ETS1, EXOC4, EXOC6B, EXOC8, EXOSC9, EXT1, EXT2, EYA3, EZH1, F10, FABP4, FABP7, FADS1, FAM110B, FAM111A, FAM117A, FAM120C, FAM13B, FAM149B1, FAM162B, FAM193A, FAM221A, FAM76A, FAM76B, FAM89A, FARP2, FAS, FASN, FASTKD1, FBLN1, FBRS, FBRSL1, FBXL12, FBXL7, FBXO31, FBXO33, FBXO48, FBXO5, FBXO8, FEM1B, FER, FERMT1, FEZ2, FGD4, FGD6, FGF18, FGF2, FGF7, FGF9, FGFBP1, FGFR1, FHL1, FHL2, FHOD3, FILIP1, FILIP1L, FJX1, FKBP7, FLNA, FLOT2, FLRT3, FLVCR1, FMO2, FOXA1, FOXA3, FOXC2, FOXF1, FOXK2, FOXN2, FRY, FRZB, FST, FSTL1, FSTL3, FTSJ3, FXR2, FXYD1, FXYD5, FXYD6, FZD1, FZD10, FZD8, G2E3, GAB1, GABPB2, GABRE, GALNT7, GALT, GAN, GATA6, GATC, GBE1, GBP3, GCLC, GDF15, GDI1, GDPD3, GEM, GEMIN4, GEMIN5, GFOD1, GFPT2, GFRA1, GID4, GJA4, GJB3, GLCCI1, GLI3, GLIPR1, GLIS2, GMEB1, GMNN, GNA15, GNAI1, GNAI2, GNAL, GNB5, GNG11, GOLM1, GPALPP1, GPAT2, GPATCH11, GPC1, GPHN, GPNMB, GPR157, GPR4, GPR87, GSKIP, GSTA1, GTF2H3, GTF3C1, GTPBP1, GTPBP8, GUCY1A1, GUCY1B1, GYPC, GZF1, H1-3, H2AC20, H2BC11, H2BC18, H2BC21, H2BC5, H4C5, H4C8, HABP4, HACD1, HACD4, HAUS3, HCFC1, HDGFL2, HDGFL3, HECTD2, HECTD4, HELLS, HELQ, HERC1, HERC2, HERC3, HEY2, HEYL, HGF, HGSNAT, HIGD1B, HK2, HMCES, HMCN1, HMGA2, HMGN4, HMOX1, HOMER1, HOPX, HS1BP3, HS3ST1, HSD11B1, HSD11B2, HSPA12A, HSPA14, HSPA4L, HSPB6, HSPG2, ID3, IDE, IFFO2, IFI27, IFI27L2, IFI35, IFIT5, IFITM1, IFITM2, IFT38, IFT54, IFT81, IFT88, IGFBP2, IGFBP3, IGFBP4, IGFBP5, IGFBP6, IGSF8, IKZF2, IKZF5, IL11, IL1R1, IL1R2, IL1RAP, IL1RN, IL20, IL23A, IL33, IL4R, IL6, ILKAP, IMMP2L, INF2, INIP, INO80, INPP4B, INPP5A, INTS12, INTS13, INTS14, INTS3, IPMK, IQCK, IQSEC1, IRAG1, IRX1, IRX4, ISLR, ISYNA1, ITGA3, ITGA7, ITGA8, ITGB3BP, ITIH5, ITPR1, ITPRIP, ITSN1, JADE1, JAG1, JAG2, JAM3, JARID2, JCAD, JKAMP, JRKL, KANK2, KCNAB1, KCNB1, KCNE4, KCNJ2, KCNK5, KCNMB1, KCNS3, KCTD1, KCTD10, KCTD12, KCTD5, KDM3A, KDM4B, KIAA1586, KIF16B, KIF20B, KIFAP3, KIRREL1, KIZ, KLC3, KLF12, KLF16, KLF7, KLHDC8B, KLHL11, KLHL9, KLK10, KLK5, KLK6, KLK7, KLK8, KMT2D, KRABD5, KRI1, KRT13, KRT14, KRT15, KRT16, KRT17, KRT5, KRT6A, KRT79, KRTAP3-2, KTI12, LACTB2, LAMA3, LAMA5, LAMC1, LAMC2, LAYN, LBR, LCORL, LETM2, LGALS7, LGALS7B, LGALS8, LGI4, LHFPL5, LHFPL6, LIME1, LIMK2, LIMS2, LIPA, LIX1L, LMNB2, LMO7, LMOD1, LPAR6, LPIN2, LRAT, LRBA, LRCH1, LRCH3, LRIF1, LRP1, LRRC10B, LRRC4, LRRC42, LRRCC1, LSG1, LSM14B, LSP1, LTBP1, LTBP2, LY6D, LY6E, LY6K, LY75, LYPLAL1, LYRM7, LZTS2, MACIR, MACROD2, MAF, MAGI2, MAP1A, MAP1B, MAP1S, MAP3K12, MAP3K21, MAP3K7CL, MAP3K9, MAP4K3, MAP7D3, MAPK14, MAPRE2, MARCHF2, MARK1, MARS2, MBIP, MBOAT2, MCAM, MCM4, MCM7, MCU, MDN1, MED1, MED14, MED15, MED26, MED27, MED9, MEF2C, MEF2D, MEMO1, MEST, MET, METAP1, METTL15, METTL4, MEX3A, MEX3D, MFGE8, MFN2, MFSD2A, MGAT5, MGME1, MGRN1, MICAL2, MICAL3, MICALL2, MICU3, MID1, MIDEAS, MINK1, MIPEP, MIS12, MLH1, MLH3, MLLT1, MLLT11, MMP10, MMP14, MNT, MOB1B, MOK, MOSPD1, MOXD1, MPDZ, MPP7, MR1, MRC2, MRGPRF, MRNIP, MRPL39, MRPS30, MRRF, MRTFA, MRTFB, MSL2, MSL3, MSLN, MSMO1, MSRB3, MSX1, MT1A, MT1E, MT1M, MTA2, MTCL2, MTF1, MTF2, MTHFD1L, MTM1, MTNAP1, MTOR, MTRES1, MTSS1, MUC16, MUC20, MUC4, MUSTN1, MXD1, MXRA5, MYBL1, MYCL, MYD88, MYH10, MYH11, MYL9, MYLK, MYNN, MYO19, MYO1D, MYOCD, MYOF, MYOM2, N4BP2L1, NAA16, NAA30, NAAA, NAT14, NBEA, NBL1, NBPF26, NCAPD3, NCKAP5, NCKAP5L, NCS1, NDE1, NDN, NDRG3, NDUFAF6, NECTIN1, NEDD1, NEFM, NEK1, NELFA, NES, NETO2, NEURL1B, NEXN, NFASC, NFATC1, NFATC2, NFRKB, NFYC, NGFR, NIN, NIPA2, NIPAL1, NIPSNAP3A, NMNAT2, NMT2, NOL9, NOTCH1, NOTCH3, NPAT, NPHP1, NPHP3, NPLOC4, NPM3, NPNT, NPPC, NQO1, NR2C2, NR4A3, NRAS, NRG1, NRGN, NRIP3, NRP2, NRXN3, NSDHL, NSUN2, NSUN4, NT5C3A, NTN1, NTN4, NTRK2, NTRK3, NUAK1, NUFIP1, NUMBL, NUP107, NUP133, NUP160, NUP35, NUP37, NUP62, NUSAP1, OBSCN, OBSL1, ODF2, OLFM1, OLFM2, OLFML2A, OMA1, OPA1, OPA3, OPLAH, OPN3, ORC2, OSBPL11, OSBPL3, OSGEP, OTUD6B, OTULIN, P3H2, PANK3, PAPOLG, PARD6G, PARP10, PARP14, PARP3, PAXIP1, PBX2, PCDH1, PCDH7, PCDH9, PCGF1, PCLO, PCNX1, PCP4L1, PCSK1N, PDCD11, PDCD2L, PDE12, PDE3A, PDE4C, PDE5A, PDE8A, PDGFRB, PDLIM4, PDLIM7, PDP1, PDP2, PDPN, PDS5B, PEAK1, PEG10, PELI2, PES1, PEX39, PFKFB3, PFKM, PFKP, PGAP1, PGF, PHACTR2, PHAF1, PHC3, PHF21A, PHLDA3, PHLDB1, PHOSPHO2, PHTF2, PI4K2A, PIGK, PIM1, PIP5K1A, PIR, PISD, PJA1, PKD1, PKIB, PKP1, PLAA, PLAC9, PLAGL1, PLAT, PLAU, PLCH2, PLCL1, PLEKHA4, PLEKHG2, PLEKHH2, PLEKHH3, PLEKHM1, PLEKHO1, PLEKHO2, PLN, PLPP1, PLS1, PLS3, PLXDC2, PLXNA1, PLXNA3, PLXNB2, PMP22, PMS1, PMS2, PNMA1, POGK, POLK, POLR1B, POLR1G, POLR2B, POM121, POMGNT1, POMT1, POMZP3, POR, PPARD, PPARG, PPP1R12B, PPP1R14A, PPP1R14C, PPP1R1A, PPP1R3C, PPP1R3F, PPP2R3B, PPP4R4, PRAF2, PRC1, PRDM4, PRELID2, PREPL, PRICKLE1, PRKCA, PRKD2, PRKG1, PRMT2IP, PRMT3, PRMT9, PROCR, PROSER2, PRPF3, PRPF39, PRPS1, PRR14L, PRR3, PRRX1, PRRX2, PRSS12, PRX, PSD3, PSMB9, PSMD5, PSTPIP2, PTAR1, PTBP2, PTCD3, PTER, PTGER4, PTGR2, PTGS2, PTHLH, PTK7, PTP4A3, PTPN13, PTPRE, PTTG1, PUS1, PUS7, PVR, PYGL, PYGO1, QRICH1, QRSL1, R3HCC1L, RAB12, RAB2B, RAB31, RAB32, RAB34, RAB35, RAB38, RAB8B, RABEPK, RAC3, RAD17, RAI1, RAI2, RALGPS2, RAMP1, RANGRF, RAP2A, RARA, RARRES2, RASA1, RASAL2, RASGRP3, RASSF5, RASSF6, RASSF9, RBBP5, RBBP8, RBFOX2, RBM12, RBM12B, RBM15, RBM23, RBM24, RBM34, RBM48, RBM5, RBMS2, RBMS3, RBMXL1, RBPMS2, RC3H2, RCAN1, RCAN2, RCC1, RCL1, RCOR1, RCSD1, RDH5, RECQL, REEP6, RELL1, RELT, RERG, RERGL, RETREG1, REXO1, RFC3, RFWD3, RFX2, RFX3, RGPD5, RGS1, RGS12, RGS16, RGS5, RHBDL2, RIC1, RIPK1, RIPK4, RIPOR1, RIT1, RMC1, RMP64, RNASE7, RNF111, RNF146, RNF168, RNF180, RNF216, RNF223, RNF34, RNF4, RNF41, RNF44, RNGTT, ROBO1, ROGDI, RORB, RP2, RPGR, RPL39L, RPP40, RPRM, RRM1, RRN3, RRP9, RSAD2, RTL5, RTL8B, RUNX2, RUNX3, RWDD3, S100A4, S100PBP, S1PR3, SAC3D1, SACK1D, SACK1G, SAMD4A, SAMD4B, SAP30, SART3, SCAF4, SCAF8, SCAP, SCARA3, SCCPDH, SCD, SCD5, SCIN, SCNN1A, SCNN1B, SCO1, SCRIB, SCX, SDC1, SDE2, SDR16C5, SEC22C, SEC24B, SEMA3B, SEMA3C, SEMA4B, SEMA7A, SENP7, SEPTIN11, SEPTIN4, SERPINB2, SERPINB5, SERPINB8, SERPINB9, SERPINE1, SERPINE2, SERPINF1, SERPING1, SESN3, SETD6, SETD7, SFR1, SFT2D3, SFXN1, SGCA, SGCE, SGK3, SGPL1, SGPP2, SGTB, SH3KBP1, SH3PXD2B, SH3RF2, SHKBP1, SIPA1L2, SIRPA, SKA2, SKAP2, SKI, SLC15A2, SLC16A1, SLC16A3, SLC16A7, SLC20A1, SLC22A17, SLC25A12, SLC25A19, SLC25A44, SLC26A2, SLC27A1, SLC27A3, SLC2A1, SLC2A3, SLC30A1, SLC35E4, SLC37A3, SLC38A11, SLC41A1, SLC43A3, SLC44A1, SLC45A4, SLC4A11, SLC60A1, SLC66A3, SLC6A6, SLC71A2, SLC7A6, SLC7A6OS, SLC7A8, SLCO3A1, SLIT2, SLIT3, SMAD3, SMAGP, SMAP2, SMARCD3, SMC2, SMC4, SMC6, SMCR8, SMG5, SMIM3, SMIM5, SMN2, SMPDL3A, SMPX, SMTN, SMURF2, SMYD4, SNAI1, SNAI2, SNAPC2, SNCA, SNCG, SNN, SNRK, SNX18, SNX27, SNX29, SOCS2, SOD3, SORD, SOX15, SOX5, SOX7, SP4, SPAG1, SPARC, SPAST, SPATA13, SPATA2L, SPECC1, SPG7, SPINDOC, SPIRE1, SPNS1, SPRED1, SPRY1, SPTSSB, SRC, SREBF2, SRF, SRL, SSPN, ST6GAL1, STARD13, STAT1, STBD1, STEAP2, STING1, STK10, STK26, STOM, STON2, STX11, STXBP1, STXBP3, SUPV3L1, SUZ12, SYNC, SYNE1, SYNM, SYNPO, SYNPO2, SYT8, SYTL2, TACC1, TAF3, TAF4B, TAF5L, TAF6, TAF9B, TAGLN, TAMALIN, TANC2, TATDN2, TBC1D10B, TBC1D12, TBC1D7, TBCC, TBX2, TCAIM, TCEAL7, TCF15, TCF20, TCF7, TCF7L1, TCOF1, TCTN1, TDP2, TDRD3, TDRP, TEAD3, TERF2, TEX10, TEX9, TFAP2B, TFAP2C, TFB2M, TFCP2, TFE3, TFIP11, TFPI2, TFRC, TGFB1, TGFB1I1, TGFB2, TGFBI, TGFBR1, THOC3, THOP1, TIAM1, TIGAR, TIMP3, TINCR, TINF2, TIPIN, TLCD3A, TLNRD1, TMEM116, TMEM138, TMEM191B, TMEM222, TMEM237, TMEM38B, TMEM40, TMEM43, TMEM51, TMEM63B, TMEM91, TMEM97, TMPRSS11E, TNC, TNFRSF10A, TNFRSF21, TNFSF9, TNRC6C, TNS1, TOB2, TOMM34, TOP1MT, TOPBP1, TOR1B, TP53AIP1, TP53I11, TP53INP2, TP63, TPCN1, TPM2, TPPP3, TPRG1, TPST1, TRAF3, TRAFD1, TRAPPC10, TRAPPC6B, TRIM13, TRIM16, TRIM29, TRIM37, TRIM38, TRIM41, TRIM47, TRIM52, TRIM69, TRIM7, TRIM72, TRIO, TRIT1, TRMT13, TRMT6, TRMT61A, TSHZ1, TSLIG3B, TSLP, TSPAN1, TSPAN14, TTBK2, TTC32, TTF2, TUBA1A, TUBB2B, TUBB3, TUBB6, TUBGCP4, TWSG1, TYMS, TYW1, UBE2W, UBIAD1, UBTF, UBXN2B, UGDH, UIMC1, UNC119B, UNC5B, UNG, UPP1, UQCC6, UQCRHL, URB1, USP11, USP2, USP24, USP32, USP37, USP5, UST, UTP15, UTP4, VAMP5, VASN, VCAM1, VCPKMT, VMO1, VPS35L, VPS8, VRK1, VRK2, VSIR, VTI1A, VWA8, WARS2, WASF1, WASHC2A, WASHC2C, WASHC5, WDFY2, WDFY3, WDR12, WDR3, WDR37, WDR47, WDR53, WDR72, WFDC1, WLS, WNT5B, WNT9A, WTIP, WWC3, WWOX, XAF1, XPO6, XPR1, XRRA1, ZBED4, ZBTB40, ZBTB41, ZBTB7C, ZBTB8A, ZC2HC1A, ZC3H18, ZCCHC14, ZCCHC9, ZCWPW1, ZDHHC1, ZDHHC13, ZDHHC14, ZDHHC17, ZDHHC7, ZEB1, ZEB2, ZER1, ZKSCAN8, ZMAT3, ZMYND19, ZNF10, ZNF121, ZNF134, ZNF141, ZNF154, ZNF165, ZNF185, ZNF189, ZNF236, ZNF239, ZNF254, ZNF26, ZNF263, ZNF268, ZNF274, ZNF286A, ZNF3, ZNF335, ZNF35, ZNF354B, ZNF394, ZNF395, ZNF397, ZNF398, ZNF408, ZNF420, ZNF425, ZNF430, ZNF431, ZNF460, ZNF503, ZNF506, ZNF512, ZNF516, ZNF529, ZNF543, ZNF544, ZNF552, ZNF559, ZNF562, ZNF57, ZNF574, ZNF608, ZNF609, ZNF626, ZNF649, ZNF667, ZNF669, ZNF7, ZNF711, ZNF724, ZNF736, ZNF766, ZNF771, ZNF805, ZNF814, ZNF846, ZNF92, ZNFX1, ZNG1A, ZNG1E, ZNRF1, ZNRF2, ZSCAN18, ZSWIM4, ZSWIM6, ZSWIM8, ZYG11B, ZYX, ZZEF1
Column: 44319_2026_951_MOESM3_ESM.xlsx-hSG_basal_vs_acinar-gene

Paper: PMC13788223
